Paper: PMC6363229 (part 7 of 9)
Source: Rummagene, which extracts columns of genes from supplementary tables. Genes are given as human symbols even where the study used another organism, and not in the table's order.

Column: pone.0211773.s006.xlsx-Table_S6b-Unnamed_80
Genes (32): A2M, ASCL2, ATP6V1C1, ATP9A, B4GALNT3, BCL2A1, BIRC2, CCR7, CLEC3B, CREB1, FSCN1, IL20RB, LDLR, LTB4R, MCM2, MLPH, MYLIP, NAMPT, NAPRT, NECAP1, PACSIN3, PAK2, PAN3, PLXNC1, PROX1, PTGDS, RHOH, SLC25A37, SSH2, UBR1, UNC13B, ZNF207

Column: pone.0211773.s006.xlsx-Table_S6b-Unnamed_81
Genes (30): AVIL, BST1, CHML, CSNK1G3, CXCR4, DHX9, ETV3, EXOC1, GRPEL1, HELZ, HLF, IL10RA, IL20RB, IL2RA, MCOLN3, MSH2, MT-ATP8, NFAT5, NTMT1, PKIG, POLR2G, POLR2L, RAB25, SHROOM3, SLC2A6, STK17B, STK38L, UBE2D3, UBL7, ZKSCAN1

Column: pone.0211773.s006.xlsx-Table_S6b-Unnamed_82
Genes (29): ABCG1, ABHD2, ADA, ATN1, ATP7A, CASS4, CCL8, CDC42EP4, EHHADH, GPR65, HIF1A, HSPBP1, IFRD2, IRX1, IRX3, KAT6A, PLXNA1, RHOH, RNASE10, SENP2, SLC34A2, STX11, TEAD1, TLE5, TMCO2, UBR1, VCAN, YES1, ZHX1

Column: pone.0211773.s006.xlsx-Table_S6b-Unnamed_83
Genes (31): APOE, ATN1, ATP2B1, ATP2C2, ATP5F1D, BNIP3, CASS4, CCL2, CREB1, DHX16, FGD2, GNAO1, GPR183, GRHL1, JUP, KDM3A, MT-ND3, NF1, RAB15, RAB25, RAB8B, RHOD, RHOG, RNF144B, SDCBP, STX1B, TBC1D4, TBPL1, TEAD1, TFB1M, TP53RK

Column: pone.0211773.s006.xlsx-Table_S6b-Unnamed_84
Genes (32): ACOD1, AGER, ARHGAP15, ATP9A, CHRNA1, DIXDC1, DNASE2, FAM20C, FBLIM1, GRWD1, LLGL2, MAP3K8, MAPK4, MAPK8, MATK, MRPL11, NDUFB11, NFIL3, PDLIM1, PYGB, RAB34, RASSF4, RBM22, RNF19A, RTKN, SCN4B, SLC28A3, SNRPD2, SOAT1, SOS1, TOR4A, WIPF1

Column: pone.0211773.s006.xlsx-Table_S6b-Unnamed_85
Genes (29): ATP2B1, BATF3, BDH1, CDC42SE2, ELF5, EPS15, ERBB2, FBLIM1, GAMT, GCAT, GNG8, HSPA1B, IRAK2, MAPK8IP1, OLFM4, PAN3, PCBP2, PFKP, PLEKHB2, PSEN1, PSMB10, PTGDS, SCNN1A, SHROOM4, SLC35A3, STX1B, TBC1D4, TMEM176A, VPS54

Column: pone.0211773.s006.xlsx-Table_S6b-Unnamed_86
Genes (32): CDC42, CHRNA1, DCTPP1, DMPK, E2F2, EPB41L4A, ERO1B, ESR1, GNAO1, GOLGA7, IL22RA2, ITPR1, LAMP3, LGR4, LTA, LYN, MAP3K8, MAP4K4, MAPK6, MYL9, NDUFS7, PARP8, PLXNC1, R3HCC1L, RND1, SDC2, TMEM33, TMF1, UBR1, ZEB2, ZNF444, ZNHIT1

Column: pone.0211773.s006.xlsx-Table_S6b-Unnamed_87
Genes (29): AMOTL1, BRWD3, CAMK1G, CBLC, CCDC186, CCNL1, DNLZ, GRTP1, HEBP2, HSPA1B, LITAF, NTMT1, POLD2, PROM1, PXK, RAB13, RAB8B, RHOH, SCRIB, SH3PXD2B, SLC20A1, SLC25A16, SLC38A3, STK38L, TEAD1, TP53RK, UBE2D1, UTP6, VPS54

Column: pone.0211773.s006.xlsx-Table_S6b-Unnamed_88
Genes (31): ABCG1, APOE, BLZF1, CD37, CLDN1, DIRAS3, EPB41L1, EPS8L1, F3, GAB3, HOMER2, KLHL8, LLGL2, MAP3K1, MAPK6, MT-CO3, PRPF8, RAB8B, RHOH, RHOU, RYR1, SKIL, SMARCD1, SOS2, STX11, STX1B, SYT17, TAF2, TINAGL1, TNFSF9, VCAN

Column: pone.0211773.s006.xlsx-Table_S6b-Unnamed_89
Genes (29): ARHGAP15, BIRC3, CASS4, CDC42, CDC42EP4, DCTPP1, DMXL2, DNLZ, F3, HIP1R, IRX1, MAN1A2, NECAP1, NELL2, PARP8, PIK3CA, PPIL4, PRKAA1, RAB13, RAB3D, RAP1B, RNF144B, RPS15, SKIL, SPNS3, TMEM184C, TRAPPC5, VAV2, WNT11

Column: pone.0211773.s006.xlsx-Table_S6b-Unnamed_90
Genes (27): CDK10, DIXDC1, DPY19L3, EHF, ELF3, GPR65, INHBA, MAPK8, MSL2, NCOR1, OLFM4, PPP1R3C, PREX1, PRKCD, PRMT6, PROX1, PXK, RAB13, RAB8B, RAP1B, RHOU, RICTOR, SELENOK, SLAMF6, TRPV2, WIPF1, ZKSCAN1

Column: pone.0211773.s006.xlsx-Table_S6b-Unnamed_91
Genes (30): ACOX2, CHSY1, CREB1, DNLZ, ECE1, EGR1, EXOC1, HOOK2, IFI6, IFNAR1, MIA3, MTMR7, NINJ1, PPP1CA, PRKCE, PXN, QSOX1, RAB31, RAP1B, RHOD, RHOH, RLF, SLC1A1, STX10, TBC1D2B, UNC13B, WBP2, XRN1, ZNF213, ZNF444

Column: pone.0211773.s006.xlsx-Table_S6b-Unnamed_92
Genes (28): ARID5B, BRWD3, CRYL1, DAB2IP, ELF5, ESPNL, EXOSC5, F3, GPR183, GRHL1, HSD17B10, IL13RA1, LLGL2, PHF1, PKIG, PLXNA1, PTGER4, PTPRC, RAB13, SEMA3C, SLC28A3, SLC39A8, SWT1, TAOK3, TAPT1, TNFSF15, TP53RK, TUBB6

Column: pone.0211773.s006.xlsx-Table_S6b-Unnamed_93
Genes (31): ACVR1B, ASB11, ATP11B, B4GALT1, BTG1, CLIP1, COPE, CYC1, DAB2, ELF5, HSPH1, KCNN4, LPO, MAPK4, MCM2, MRPL41, MT-CO2, MVK, NFAT5, NOS2, PPBP, RAB5B, RAB8B, RASSF2, RILPL2, RPS29, SECISBP2L, SLC25A16, TINAGL1, TRMT61A, TSPAN2

Column: pone.0211773.s006.xlsx-Table_S6b-Unnamed_94
Genes (28): ACTR3, ALCAM, ARID5B, CCDC102A, EPHB3, ETNK2, EXOSC4, FOSB, GRPEL1, HSPH1, IFNGR1, IRS1, ITM2C, LDLR, MAP4K5, NAPRT, NBN, PRKAA1, RHOU, RLF, SESN2, SIRT1, SLC38A2, SPSB2, TM9SF2, TUBB4B, VEGFA, VPS26A

Column: pone.0211773.s006.xlsx-Table_S6b-Unnamed_95
Genes (27): AFF4, ASCL2, BHLHE40, COX17, DEGS1, EPG5, GPT2, IFNAR1, IFNAR2, ITPR1, KCNC3, NAPRT, NDUFS6, NFIB, PRPF38A, PTGDS, RAB11FIP2, RAB31, RBBP8NL, RHOH, RPS28, SMARCD1, STARD10, TAOK1, VEGFC, VIPR1, ZFY

Column: pone.0211773.s006.xlsx-Table_S6b-Unnamed_96
Genes (32): CCNL1, CD48, CNTFR, EPC2, FUBP1, GOSR1, HNRNPH2, HPSE, IRF2, KGD4, KPNA4, LIN7C, MRPL41, NF1, OXSR1, PAK4, PHF1, PIK3CG, PRKAA1, RAB13, RHPN2, RNASE10, RRP8, SHROOM1, SLC25A29, SORL1, SPTLC3, TBPL1, TRAPPC5, TRMT61A, VDR, ZNF444

Column: pone.0211773.s006.xlsx-Table_S6b-Unnamed_97
Genes (30): AKAP13, ARPC5L, ATP2C2, BIRC3, COX4I2, DEGS1, ENPP3, EPG5, GRPEL1, IGF2R, IL2RA, IRS1, KAT2B, MAPK13, MYO5A, NFIB, PIK3R4, PPP1R3C, PSEN1, RAB8B, RPS29, SEMA4D, SLA, SORL1, STAT3, STX11, TNFAIP3, TP53RK, WIPF2, ZFY

Column: pone.0211773.s006.xlsx-Table_S6b-Unnamed_98
Genes (31): ACOT8, ACOX2, ACTR3, ASCL2, CCNL1, CDC42, CDC42EP4, DPYD, EEFSEC, GPT, ITM2C, MAPK4, MT-CO1, MYLIP, NUP98, NXT1, PTAFR, RAB15, RAB8B, RAP2C, RHOH, RHOU, RPS28, SH2D3C, SLC25A37, SLC34A2, SLU7, STX6, TBK1, TFAP2A, TIMP1

Column: pone.0211773.s006.xlsx-Table_S6b-Unnamed_99
Genes (27): AFF4, ARID4B, CH25H, CLTB, CYFIP2, DSTN, GCAT, GPX3, KCNJ2, NBN, NF1, NLGN3, NXT2, P2RY14, PARP8, PROM1, PTGER4, RNF144B, RPS15, RUNX2, SSH2, TBK1, TNFAIP3, TPPP3, TSPYL1, UQCRQ, ZNF444

Column: pone.0211773.s006.xlsx-Table_S6b-Unnamed_100
Genes (28): BST1, CCL20, CCL22, CDCA7L, DNLZ, ELOVL5, FAM20C, FGFBP1, GABARAPL1, GPAM, GPX3, LIG1, MYO1G, P2RY14, POLR2F, POLR2G, POLR2K, PUM1, RAB34, RAB8B, RND1, SCN2B, SLAMF6, TBC1D8, TBC1D9, TNF, TP53RK, ZHX1

Column: pone.0211773.s006.xlsx-Table_S6b-Unnamed_101
Genes (27): AMOTL1, ARPC5L, ATP2B1, BRD4, CAPZA2, CHRNA1, CREB1, EGR1, HIP1R, IFI6, IRX3, KRAS, NME3, PLXNA1, PPP1R16B, RASA2, RHOG, RPS6, RUNX2, SDCBP, SEMA4D, SLC25A16, SLC2A8, TFAP2A, TNFSF9, TSPAN15, ZFYVE16

Column: pone.0211773.s006.xlsx-Table_S6b-Unnamed_102
Genes (26): ADA, ADGRG5, ARID5B, ASB11, ATP11A, CCL24, CEP85L, CHAF1A, CLDN3, CLIP1, DAB2IP, HELZ, IFNGR1, ITM2C, LPO, MATK, MRPL11, MSN, NUSAP1, RAB15, RAB18, RAB34, RCOR3, SOS1, TLE3, TNFAIP3

Column: pone.0211773.s006.xlsx-Table_S6b-Unnamed_103
Genes (26): ADGRG3, ARID5B, ATP2C2, BATF3, BNIP3L, CASP4, CDC42, DPYD, ERO1B, FCAR, GAS6, HSD17B14, LIN7C, MRPL41, NXT2, P2RY12, PARP8, PKIG, PPBP, RAB13, RAP1GAP2, RBM22, SLC30A2, TAGLN, VEGFA, VIPR1

Column: pone.0211773.s006.xlsx-Table_S6b-Unnamed_104
Genes (28): ATP11C, BIRC3, CCL5, CENPC, DMPK, DYNLT1, EPB41L4A, HHATL, HOMER2, HSPA1B, IVNS1ABP, LCP2, LYN, MAPK4, MAPK6, PFKP, PTGDS, RAB13, RPS6, RYR1, SCRIB, SDCBP, SGK1, SNAPC1, SSH2, TUBA4A, XRN1, ZHX1

Column: pone.0211773.s006.xlsx-Table_S6b-Unnamed_105
Genes (27): ADRB1, AGAP2, BATF3, CAPZA1, EGR1, FOSB, GM2A, IFNAR2, KCNK1, MAPK6, MRPL41, MVK, NCOA2, NUDT7, PCBP1, PLXNC1, PRPF19, RAB31, RHOG, RHOH, SNAPC1, SPNS3, STX2, TNF, TNFAIP3, TRAPPC5, UNC119

Column: pone.0211773.s006.xlsx-Table_S6b-Unnamed_106
Genes (22): CD164, DMPK, ELF3, EPHB3, FGD4, GADD45B, HLF, IGFBP4, IL17REL, LGR4, MAN1A2, MEMO1, MT-CO3, NTMT1, PLEKHB1, PPP1R16B, RHOU, RYR1, STK10, STX1B, TRPV2, TUBB6

Column: pone.0211773.s006.xlsx-Table_S6b-Unnamed_107
Genes (25): ABCG1, AP5B1, ASCL2, CCRL2, CENPC, DDAH1, DLG3, IFNAR2, JMJD1C, LTA, LTC4S, NUP155, PACSIN3, PIGR, PLRG1, PRDX1, PXN, RASAL1, RBBP8NL, RHOH, SMAD4, SMPDL3A, SNX18, TRAPPC5, ZNF213

Column: pone.0211773.s006.xlsx-Table_S6b-Unnamed_108
Genes (24): AGAP2, AP5B1, CD68, CLIP1, DYNLT3, GPAM, GPR4, HELZ, HES2, HIF1A, HLF, NCOA2, PARP8, PDIA4, PRKCZ, RAB15, RAB21, RAB5B, RNF144B, SLC39A8, STK17B, TBC1D9, TBL3, TRMT61A

Column: pone.0211773.s006.xlsx-Table_S6b-Unnamed_109
Genes (24): AXL, BLZF1, BNIP3, CDC42, EHHADH, IRX1, LTA, MAPK8, NFAT5, NLGN3, PAK4, PLA2G7, PLEKHB1, PPP1CA, PPP1R3C, PREX1, SDCBP, SECISBP2L, SLC25A19, SLC7A4, TMED3, VPS26A, XRN1, ZFP36L1

Column: pone.0211773.s006.xlsx-Table_S6b-Unnamed_110
Genes (25): ACOX2, BMPR2, BNIP3, CERS6, FCAMR, GPX3, ITM2C, JUP, KCNC3, KREMEN1, MRPL11, NR2F6, OAS2, PARP8, PLXNA1, PRKCD, QSOX1, RAB13, STK38L, STRN3, STX11, TBC1D8, TIMP3, XRN1, ZNF444

Column: pone.0211773.s006.xlsx-Table_S6b-Unnamed_111
Genes (24): ATF1, BATF3, BCL2A1, CALCA, CDC42, DAB2IP, GPX3, KDM5A, NUP98, PHACTR2, PHF12, PLAU, RAB15, RAB18, RAP1GAP2, RASA2, RHOU, RND1, SDCBP, SLC34A2, SMARCB1, STX7, TFB1M, TP53RK

Column: pone.0211773.s006.xlsx-Table_S6b-Unnamed_112
Genes (25): AAK1, ADGRG3, ARID4B, ATP6V1C2, BATF3, CBLC, CRYL1, EP300, ETV4, GSS, IFNAR2, INHBA, MRPL46, NAMPT, PLXNA1, PMM1, PRPF39, RHPN2, RYR1, SCNN1A, SLC29A1, TFAP2C, TINAGL1, TUBB6, VPS28

Column: pone.0211773.s006.xlsx-Table_S6b-Unnamed_113
Genes (23): ACOX2, AXL, B4GALT1, BIRC2, CD48, ELF4, FGR, FOSB, GNAI3, GPR183, MAP4K5, MCM3, NMUR2, PMM1, PPARD, PPP2R3C, PRMT2, RAB8B, RPS15, S100B, SLC2A8, SYT17, TRMT61A

Column: pone.0211773.s006.xlsx-Table_S6b-Unnamed_114
Genes (24): AMOTL1, DAB2IP, ELMO3, ETNK2, EYA3, FASN, FOSB, FYB1, GTF2A1, KAT6A, LAT, LGR4, MRPS26, MYLIP, NAPRT, NCOA2, NFAT5, NXT2, PCF11, PPIL4, SELENOK, SLU7, TGFBR1, TPM2

Column: pone.0211773.s006.xlsx-Table_S6b-Unnamed_115
Genes (20): ADGRG5, AFF4, ARID4B, CCL8, CORO6, CREB1, EHF, FCGRT, KCTD12, MSH2, PLXNA1, POLR2F, PRKCE, RAB25, SF3B5, SLC25A16, TNS1, UQCRQ, VAC14, ZFP36L1

Column: pone.0211773.s006.xlsx-Table_S6b-Unnamed_116
Genes (24): ARID5B, BIRC2, DEGS1, DIXDC1, DLG3, DNASE2, EHF, KCNK1, MSH2, PACSIN3, PAN3, PCBP1, PLEK, POLR2B, POLR2F, RAB5A, RHPN2, SHROOM1, SPNS3, SPTLC3, TMCO2, VEGFA, WASHC4, WIPF2

Column: pone.0211773.s006.xlsx-Table_S6b-Unnamed_117
Genes (24): ACOT11, ADRB1, ANGPTL4, ARFGEF1, ATN1, CCL20, CHI3L2, ENPP3, GNS, HOMER2, HPSE, IL4R, KAT6A, MACROH2A1, MAPK8IP1, MVK, NR2F6, PTGDS, RAB8B, SBNO1, SKAP2, SSH2, STK17B, ZNF213

Column: pone.0211773.s006.xlsx-Table_S6b-Unnamed_118
Genes (24): CCL8, CDC42EP4, CDK17, DPYD, ETV6, FAM20C, GPAT3, LTB4R, MED13, MRPL41, MVK, OSCAR, PKIG, PTGER2, RAB8B, RAC2, SAMD9, SENP2, SLC27A6, STX1B, TBC1D10C, TBC1D2B, TBC1D4, TRMT61A

Column: pone.0211773.s006.xlsx-Table_S6b-Unnamed_119
Genes (21): AMPD3, ARHGAP15, ATP2B1, CD48, CDC42EP4, GNAO1, GOLGA7, GPAM, GRPEL1, ITM2C, MYLIP, NFAT5, NXT2, PAPOLG, PKIG, PPP1CA, RLF, SLC36A4, SOAT1, SSH2, TBL1XR1

Column: pone.0211773.s006.xlsx-Table_S6b-Unnamed_120
Genes (22): ATP9A, CALCA, ERO1B, GAMT, GCHFR, GPAM, GPT2, HOMER2, IFRD2, IL1RAP, NDUFS7, NLGN3, PLEKHF1, PPARD, PROX1, PSMB10, RAB13, RHOG, RHOH, SNAPC1, STX1B, WIPF2

Column: pone.0211773.s006.xlsx-Table_S6b-Unnamed_121
Genes (19): ACRBP, ARHGEF2, ATF1, CAMSAP3, COMMD1, FASN, GPX3, HSPA1B, IFNAR2, IRAK2, JUP, LAMTOR2, NDUFS7, NF1, SNAPC1, TBC1D8, TMOD4, TRMT61A, ZKSCAN1

Column: pone.0211773.s006.xlsx-Table_S6b-Unnamed_122
Genes (24): ARPC5L, ATN1, C1QBP, CAPZA1, CDC42, CMPK2, DMXL2, GRHL1, KIF5B, MAP3K8, MAPK6, MCM3, NFAT5, PAK4, PIGR, PPP1R16B, PXK, RAB5A, RAB8B, SESN2, STK17B, STXBP3, TUBB6, UBR1

Column: pone.0211773.s006.xlsx-Table_S6b-Unnamed_123
Genes (18): ACOD1, CD68, CDC42, DEGS1, EPB41L1, FAM20C, IL22RA2, NXPH4, PHF12, QSOX1, RAPGEFL1, RPS6, SLC60A1, STK38L, TBCD, TTR, UBE2G2, VPS54

Column: pone.0211773.s006.xlsx-Table_S6b-Unnamed_124
Genes (21): ATP2B1, CCNL1, FCAMR, GABRR1, GCHFR, IFRD2, IGF2R, MAN1A2, NENF, PARP8, PRMT6, QSOX1, RAB15, RCOR3, RILPL2, SKAP2, SKIL, TEAD1, TNKS, UNC13B, UTP6

Column: pone.0211773.s006.xlsx-Table_S6b-Unnamed_125
Genes (19): ANP32B, APOE, CH25H, COQ3, CSNK1G3, CUL5, DCTPP1, DIXDC1, F3, GSS, HELZ, HSPA1B, IRAK2, NFIL3, NOS2, RAB8B, RHPN2, SDCBP, UBD

Column: pone.0211773.s006.xlsx-Table_S6b-Unnamed_126
Genes (23): ANGPTL4, AP2B1, ARHGAP15, CCL20, CCR7, EPC2, GYG2, IVNS1ABP, JUP, MAPK6, MRPL11, NCOR1, NLGN3, RND1, SHISA4, SHROOM4, SLC34A2, TAF2, TEF, TIMP1, TMCO2, UBE4A, VAT1L

Column: pone.0211773.s006.xlsx-Table_S6b-Unnamed_127
Genes (21): BATF3, CDK13, CH25H, CPD, DNLZ, ELF5, FBLIM1, FGR, IL10RA, KDM3B, LGR4, LPAR5, MAN1A2, PGP, PSEN1, RB1, RPS6, S100B, SESN2, TBC1D8, WIPF1

Column: pone.0211773.s006.xlsx-Table_S6b-Unnamed_128
Genes (19): ABHD2, ADI1, CAPZA1, GABRR1, GPX3, IVNS1ABP, LTC4S, LYN, METTL22, PCBP2, PNRC1, RAB8B, RAPGEFL1, RHOD, SDC2, SH3PXD2B, TAGLN, TIMP3, TPPP3

Column: pone.0211773.s006.xlsx-Table_S6b-Unnamed_129
Genes (23): AMOTL1, AVIL, CAPZA1, CASS4, CD164, DNLZ, EML4, GPAM, GPD1, HIP1R, ITPR1, ITPR2, LLGL2, METTL22, NCOA2, NUDT7, PXK, RAB5B, RHOH, SLC23A2, SLC34A2, SOS2, WIPF1

Column: pone.0211773.s006.xlsx-Table_S6b-Unnamed_130
Genes (22): ACTR3, ADGRG5, ATP2C2, BIRC2, CLDN1, DIXDC1, FGD4, GABRR1, IL17REL, LGR4, LPCAT2, LPO, MCM2, MCM3, MIA3, PCBP2, PROM1, SLA, SLC25A16, TNFAIP8, TNFSF15, TRPV2

Column: pone.0211773.s006.xlsx-Table_S6b-Unnamed_131
Genes (23): B4GALNT3, CCL24, CCNL1, DNASE2, E2F2, ELMO3, HOMER2, HSD17B14, LCK, LTC4S, MAPK4, NFIB, NR3C2, OLFML3, PAK2, PEPD, PREX1, RCOR3, RHOD, RICTOR, TIMP1, TRAPPC5, VEGFA

Column: pone.0211773.s006.xlsx-Table_S6b-Unnamed_132
Genes (21): ALCAM, BCAT2, BIRC3, CDC42EP4, EP300, GPAM, LYN, MAPK6, NDUFS6, NFIB, POLR2B, PRKAA1, RAB13, RAB5B, RABGEF1, RAP1B, RNF144B, SMAD4, TSPAN17, WAPL, ZSWIM6

Column: pone.0211773.s006.xlsx-Table_S6b-Unnamed_133
Genes (23): BCL2A1, CAMK1G, CASS4, CCL5, DLG3, ETS2, GAPT, GPR65, GRTP1, LLGL2, MAPK6, MVK, NCOA2, PHF1, PKIG, PLPP2, PREX1, PROX1, RASAL1, RHOH, RNF144B, SLC4A9, STK38L

Column: pone.0211773.s006.xlsx-Table_S6b-Unnamed_134
Genes (22): CERS6, DIXDC1, GOSR1, HACD2, HIP1R, HOOK2, KCNN4, MCM3, MVK, NAPRT, NCOA2, NDUFB7, NDUFS6, OXSR1, PARD3, PHIP, PPP1CA, RAB31, RAB8B, TFB1M, TNF, ZFP36L1

Column: pone.0211773.s006.xlsx-Table_S6b-Unnamed_135
Genes (20): ANP32B, CDC42EP4, CUL3, DNLZ, EEFSEC, EHHADH, ESPNL, LLGL2, LPCAT2, PACSIN3, PMM1, PPP1R16A, RAB13, RAB21, RAB8B, TNFSF9, UNC13B, VILL, XRN1, ZKSCAN1

Column: pone.0211773.s006.xlsx-Table_S6b-Unnamed_136
Genes (21): ACOT11, ATP2C2, BCL2A1, CCL24, CCS, CD48, CELSR2, DHX8, MAP4K5, NR2F6, OAS2, PHF1, PIK3CG, PRKAA1, RAB13, RAB15, RILPL2, RPS28, SLC28A3, STX6, TNFSF9

Column: pone.0211773.s006.xlsx-Table_S6b-Unnamed_137
Genes (22): BCL2A1, CCL5, CLTC, DNLZ, ESR1, GAPT, IRS1, MAPK4, MT-ND4, NDUFS6, NUP155, PLAU, PROX1, RHOU, RHPN2, SCO2, SENP2, STK17B, TRMT61A, ZFP36L1, ZFR, ZFY

Column: pone.0211773.s006.xlsx-Table_S6b-Unnamed_138
Genes (21): ARHGEF10, ATP6V1C2, CAPN6, CNOT2, ELF5, GPAT3, GRHL1, JUNB, LCK, NAPRT, NCR1, OAS2, OPA3, PMM1, PRKAA1, RBBP8NL, RPS28, SEC22B, SLU7, TFAP2C, ZAP70

Column: pone.0211773.s006.xlsx-Table_S6b-Unnamed_139
Genes (20): DNASE2, IFI6, ITPR1, MED13L, MSH2, MT-ND4, NAPRT, NDUFS6, NFAT5, NLGN3, P2RY14, PMM1, PRKG2, RAB15, RAB31, RPS29, TSPAN2, UQCRQ, ZFY, ZKSCAN1

Column: pone.0211773.s006.xlsx-Table_S6b-Unnamed_140
Genes (21): AAK1, ADGRE1, CCL8, IFI6, NBN, NFIL3, NLGN3, NUSAP1, PCBP1, POLR2F, PRKCE, RAB13, SBNO1, SH2D7, SLC34A2, SLU7, SMARCB1, STAC3, TRMT61A, XRN1, ZNF444

Column: pone.0211773.s006.xlsx-Table_S6b-Unnamed_141
Genes (19): ACOX2, CCL8, DNAJC13, DNASE2, E2F2, LAMB3, POLR2K, PRKCD, RBP4, RPS19, RUNX2, SH3BP4, SHROOM4, SMAD5, TBC1D8, TP53RK, TRMT61A, TUBA4A, UQCRQ

Column: pone.0211773.s006.xlsx-Table_S6b-Unnamed_142
Genes (20): ACOT11, ARFGEF1, ASB11, BST1, CEP85L, DAB2IP, DEGS1, DHX9, FOLR2, GOSR1, HACD2, IRF2, PLAU, POLR2F, RAB8B, RASA2, SEMA7A, SESN2, TBC1D8, TFAP2A

Column: pone.0211773.s006.xlsx-Table_S6b-Unnamed_143
Genes (20): ARFGEF1, ATF1, ATP6V1C2, CDK5, EP300, HNRNPH2, ITPR1, LMNB1, MED13, MEF2B, MYO5A, PKIG, POLR2F, PPBP, RHOU, RPS15, SENP2, SMARCD1, TOP1, UBE4A

Column: pone.0211773.s006.xlsx-Table_S6b-Unnamed_144
Genes (21): ACTR3, BNIP3, CARS2, CCNL1, CHI3L2, DOCK11, GRHL1, HPSE, IRX3, MAP3K1, MT-ND3, PMM1, PPP1R16A, RAB34, RASA2, RFX7, RNASE10, STX11, STX2, ZHX1, ZNF207

Column: pone.0211773.s006.xlsx-Table_S6b-Unnamed_145
Genes (18): ACOX2, CERS6, CSRNP1, EPHB3, FASN, FBLIM1, HACL2, MEF2B, P3H3, PTGER2, RAC2, RHOG, RNF144B, SLC25A16, STX6, TAPT1, TMF1, WNT11

Column: pone.0211773.s006.xlsx-Table_S6b-Unnamed_146
Genes (19): AMPD3, ASB11, ASCL2, ATP5F1D, BNIP3, CASP4, CLTC, CREB1, LDLR, LYN, MCOLN3, NELL2, NMI, NUMB, RAB8B, SGK1, SNRPD2, STAT3, TMOD4

Column: pone.0211773.s006.xlsx-Table_S6b-Unnamed_147
Genes (19): ARID5B, ATP2C2, CCL24, CHAF1A, GNAO1, HIF1A, HIP1R, KCNK5, MSH2, MYO1G, P2RY14, PEPD, PLRG1, POLR2A, POLR2F, RAB8B, RUNX2, SNIP1, STAT3

Column: pone.0211773.s006.xlsx-Table_S6b-Unnamed_148
Genes (19): AGAP2, CCL8, CERS6, LIN7C, MRPL40, MYLIP, NFIL3, NUSAP1, PCBP1, PLEKHF1, PSMB10, PTGDS, RAB13, RAB31, RIOK3, SLC25A21, TNFAIP3, TSPYL4, ZHX1

Column: pone.0211773.s006.xlsx-Table_S6b-Unnamed_149
Genes (19): ADGRE1, AGER, CCL4, CDC42, DYNLT1, FASN, GCHFR, GNS, MAPK4, MRPL41, R3HCC1L, RAB21, RAB31, RHOG, SERTAD1, SOAT1, SSH2, TMEM33, TNFAIP3

Column: pone.0211773.s006.xlsx-Table_S6b-Unnamed_150
Genes (20): ASCL2, ATN1, CLIC1, DHX8, DMPK, GAMT, GPAM, IFNAR2, NCR1, PAPOLG, PBX2, PLEKHF1, PLRG1, QSOX1, SEMA4D, SESN2, SLAMF6, TBCD, TBL3, TUBB2A

Column: pone.0211773.s006.xlsx-Table_S6b-Unnamed_151
Genes (18): CARS2, CCNL1, CDC42, CLTB, COMMD1, DYNLT3, EGR1, ELF2, EPB41L4A, FAM20C, FUT7, H2AX, PRPF8, RHOH, SLC16A6, SLC27A6, TAOK3, TNFAIP3

Column: pone.0211773.s006.xlsx-Table_S6b-Unnamed_152
Genes (18): A2M, ATP2B1, COQ3, ELOVL5, FOSB, HIF1A, HLF, MT-ND1, OAS2, PDIA4, PFDN6, PRKCZ, SPIRE2, STX7, TEF, TIMP1, TNKS, TUBB6

Column: pone.0211773.s006.xlsx-Table_S6b-Unnamed_153
Genes (17): AP1G1, CREB1, CSNK1G3, DDT, GYG2, IFNAR2, NCOR1, NDUFA10, PAK4, PCNX1, PRPF39, PSMB10, RNF144B, RYR1, SLC25A37, SOS1, VDR

Column: pone.0211773.s006.xlsx-Table_S6b-Unnamed_154
Genes (20): CLIP1, CPD, ELF5, ERO1B, FBLIM1, FOSB, GAB3, IGFBP4, IL10RA, IRX1, MT-ND4, NUP155, PGP, POLR2L, PRPF8, RXFP4, SCNN1D, SOAT1, STX11, TPM2

Column: pone.0211773.s006.xlsx-Table_S6b-Unnamed_155
Genes (19): AAK1, ADI1, ADRB1, CDC42, DENND6B, EIF4G2, EXOC1, F3, GAMT, HNMT, HSPA1B, MEMO1, NECAP1, PARP8, PGP, PPP1R15A, RAB5C, RAB8B, STX2

Column: pone.0211773.s006.xlsx-Table_S6b-Unnamed_156
Genes (18): BTG3, CDC42, CMPK2, CNOT7, DHX9, ERG, GABARAPL1, HIP1R, JUP, MAPK6, NCOR1, PDIA4, PPIL4, RBPJ, SCN1B, SDCBP, SRPK2, ZC3H7B

Column: pone.0211773.s006.xlsx-Table_S6b-Unnamed_157
Genes (18): ABHD2, BLZF1, CCL24, CCL8, CSF3R, DHX16, DYNLT1, EPS15, GNAO1, INHBA, MAN1A2, MRPL11, MRPL46, OLFM4, PROM1, QSOX1, RAB13, SF3B5

Column: pone.0211773.s006.xlsx-Table_S6b-Unnamed_158
Genes (16): ATP9A, BATF3, CLIP1, ETV6, GNAI3, GPR84, GSS, HELZ, PC, POLR2B, RAB13, RHOU, RICTOR, SPNS3, UNC119, WASHC4

Column: pone.0211773.s006.xlsx-Table_S6b-Unnamed_159
Genes (17): ACOD1, AKAP13, ARFGEF1, CCL5, E2F2, FOSB, GPAM, IL1R1, MAP2K5, NMUR2, PNRC1, POLR2B, RAB18, RHOD, SUPT5H, TBC1D9, ZNF213

Column: pone.0211773.s006.xlsx-Table_S6b-Unnamed_160
Genes (21): AFF4, BTG1, CCL4, CENPC, DENND6B, DNLZ, DYNLT3, ETV6, GNAQ, LYN, MIA3, MT-ND3, PAN3, RAB31, RBBP8NL, SAMSN1, SLC35A5, SMARCD1, TSPYL4, WSB1, ZNF213

Column: pone.0211773.s006.xlsx-Table_S6b-Unnamed_161
Genes (16): ADA, CAMK1G, CBLC, CCL20, CCR3, CDC73, FOSB, FYB1, GCHFR, IL10RA, PHIP, PKIG, SGPP1, TBL1XR1, TMED3, ZNHIT1

Column: pone.0211773.s006.xlsx-Table_S6b-Unnamed_162
Genes (17): ACOX2, AFF4, ATP6V1A, BNIP3, CASP4, CCR2, DOCK11, GPD1, IRAK2, LLGL2, OLFML3, PLXNA1, SECISBP2L, SLC25A16, SPSB3, SYT17, TBC1D9

Column: pone.0211773.s006.xlsx-Table_S6b-Unnamed_163
Genes (18): CCR5, DAB2IP, HACD4, HIPK3, ITM2C, LLGL2, NELL2, NIPBL, NOS2, POLR2C, RAB5B, RAC2, RAP1B, RNF19A, SHROOM1, STX7, TUBB4B, UBE2D3

Column: pone.0211773.s006.xlsx-Table_S6b-Unnamed_164
Genes (16): ABTB2, ACTR3, ARID4B, AXL, CCNJ, CCR7, GFUS, KANSL1L, MCM3, PRPF38A, PSEN1, PYCARD, RABAC1, SIK3, SPNS3, STK10

Column: pone.0211773.s006.xlsx-Table_S6b-Unnamed_165
Genes (15): ARHGAP15, BDP1, CCR2, DDT, EYA3, HACD2, IFNAR2, MCM3, PAN3, PIK3CG, PREX1, SHROOM3, SLAMF6, TSPAN15, VILL

Column: pone.0211773.s006.xlsx-Table_S6b-Unnamed_166
Genes (20): ACVR1B, B4GALNT3, BCAP31, CDC42EP4, CLIP1, CORO2A, EHF, EXOSC4, FGFBP1, ITM2C, NDUFS6, PDLIM1, PIK3CG, PLXNA1, POLD2, PRKAA1, PSMB10, TMED3, WIPF2, ZNHIT1

Column: pone.0211773.s006.xlsx-Table_S6b-Unnamed_167
Genes (19): BNIP3, CORO2A, CSNK1A1, EGR1, EPC2, NAPRT, PACSIN3, PHF1, PIK3R4, PLEKHF1, PRXL2B, RBP4, RPS29, SKAP2, SLC30A2, STK17B, STX1B, VCAN, WIPF2

Column: pone.0211773.s006.xlsx-Table_S6b-Unnamed_168
Genes (18): ACRBP, CDK10, CREB1, CSRP1, DEGS1, DIXDC1, EGR1, EXOSC7, GAS6, GRTP1, IL6R, KBTBD2, KCNN4, NR2F6, PXK, RASAL1, RPS6, WASHC4

Column: pone.0211773.s006.xlsx-Table_S6b-Unnamed_169
Genes (17): ARFGEF1, BCL3, CDC42EP4, DPYD, IFNAR2, MVK, NDUFB7, PMM1, RAB15, RHOD, ROCK1, RPS29, RTKN, STK17B, TBCD, TPPP3, ZNF292

Column: pone.0211773.s006.xlsx-Table_S6b-Unnamed_170
Genes (15): ANKRD17, ATG101, CHUK, EHHADH, HOMER2, MAP4K5, MDM2, OPA3, RPS6, SCNN1A, SPSB3, SSH2, TBC1D10C, TNKS, TRMT61A

Column: pone.0211773.s006.xlsx-Table_S6b-Unnamed_171
Genes (19): BNIP3L, CD2BP2, CLTB, CSNK1G3, DSTN, IL13RA1, LAMTOR2, LLGL2, MEMO1, NLGN3, PPP1R15A, RAB15, RPS29, RPS6, STX1B, TNFSF15, TOM1L1, YIF1B, ZFY

Column: pone.0211773.s006.xlsx-Table_S6b-Unnamed_172
Genes (18): BNIP3L, DMXL2, EXOSC5, GBP5, HACD2, MT-CO1, NENF, NFAT5, PRPF8, RAB15, RAB5A, RASSF2, RHOU, SLC25A37, SLU7, TCEA2, TEC, TRMT61A

Column: pone.0211773.s006.xlsx-Table_S6b-Unnamed_173
Genes (18): A2M, CAPN6, CCL2, CCNJ, DEGS1, GPAM, GRHL1, ING3, MAP4K4, NBN, NLGN3, PAN3, PELI1, PICALM, RBBP8NL, SLC25A19, TBC1D8, UQCRQ

Column: pone.0211773.s006.xlsx-Table_S6b-Unnamed_174
Genes (19): ATP2C2, BIRC2, CREBBP, GNAQ, HACL2, IFRD2, ING3, NBN, NLGN3, POLR2K, RASAL1, RPS29, SCRIB, SNAPC1, STK38L, STX10, TRMT61A, UBE4A, VPS13D

Column: pone.0211773.s006.xlsx-Table_S6b-Unnamed_175
Genes (18): ATF1, CDCA7L, GRHL1, HACD2, HIPK3, IL27RA, MAPK4, POLR2F, PSMG3, RAB21, RND1, RPS6, SCRIB, SKAP2, SMAD5, TBC1D8, TRMT61A, TTR

Column: pone.0211773.s006.xlsx-Table_S6b-Unnamed_176
Genes (17): ABHD2, CTSW, ETS2, GCAT, GOLGA7, IRF2, LDLR, P2RY14, PPP1R14D, PTGER2, RFX7, RPS6, SLC25A19, STX1B, TBC1D8, UBE4A, ZNHIT1

Column: pone.0211773.s006.xlsx-Table_S6b-Unnamed_177
Genes (17): AMOTL1, AOX1, ASCL2, CBL, DCTN4, HELZ, NOS2, PCMTD1, PPP1R3C, PRKAA1, RAB15, RAB8B, RPS6, SHISA4, TAPT1, UBE2G2, XCR1

Column: pone.0211773.s006.xlsx-Table_S6b-Unnamed_178
Genes (16): CAPN6, CAPZA1, CCL2, DMXL2, ENDOG, EPB41L1, GRTP1, HIPK1, JUP, PROX1, RASA2, RND1, RUNX2, SNAP23, VPS28, WLS

Column: pone.0211773.s006.xlsx-Table_S6b-Unnamed_179
Genes (17): ACOX2, ADGRG3, COX18, DCP1A, DNASE2, DYRK1A, FGR, GOLGA7, HACD4, NLGN3, PHLDB3, PKIG, RFX7, RIC8A, SUCO, ZKSCAN1, ZNF292

Column: pone.0211773.s006.xlsx-Table_S6b-Unnamed_180
Genes (18): DNASE2, EPS15, FGFBP1, GBP5, KDM6B, NCOA2, NR4A3, PIAS1, RAP1GAP2, RASA2, RASGRP4, RCOR3, TIMP3, TP53BP2, TRMT61A, UBE4A, WAPL, ZHX1

Column: pone.0211773.s006.xlsx-Table_S6b-Unnamed_181
Genes (18): AMOTL1, CD164, CHAF1A, DCTN4, DHRS9, EPS8L1, KIF5B, LPO, PPBP, PPP1R16A, RAB13, RHOG, RPS19, SEMA3C, SLC25A19, STAT3, TBC1D8, TUBB6

Column: pone.0211773.s006.xlsx-Table_S6b-Unnamed_182
Genes (18): AUH, BIRC2, BRD9, CERS6, CLTC, DEGS1, DIXDC1, EIF4G2, HACL2, IRX3, KGD4, KIDINS220, NUP98, POLR2K, RPS28, TAGLN, VEGFA, VPS28

Column: pone.0211773.s006.xlsx-Table_S6b-Unnamed_183
Genes (19): ALCAM, CAMK1G, CD53, CRABP1, EPS8L1, FGD2, FHL2, HACD2, ITPR2, LYN, MATK, PLEKHA3, RB1, RPS6, S100B, SLC25A16, TBL3, TRMT1L, ZFP36L1

Column: pone.0211773.s006.xlsx-Table_S6b-Unnamed_184
Genes (18): BIRC3, CAPZA1, CCNL1, CDK13, GPT, LLGL2, MPG, NCOA2, NLE1, NUP155, PARD3, PLRG1, RASSF4, RCOR3, TACC3, TFAP2C, VEGFA, VIPR1

Column: pone.0211773.s006.xlsx-Table_S6b-Unnamed_185
Genes (17): AGAP2, BIRC3, GAPT, IVNS1ABP, NAA10, NFIB, P2RY14, PEPD, PPP1CA, PTEN, RAB8B, RASA2, ROCK1, SELL, SMPDL3B, TMEM131, TNFAIP3

Column: pone.0211773.s006.xlsx-Table_S6b-Unnamed_186
Genes (19): ATP11A, CD164, CERS6, FHL2, GABRR1, GTF2A1, HACD2, KIF5B, LGR4, LYN, MAPK6, NR4A3, NXT2, PLEKHB2, PPP1R15A, RBBP6, RHOU, SNAPC1, VEGFC

Column: pone.0211773.s006.xlsx-Table_S6b-Unnamed_187
Genes (19): ABCA13, BNIPL, CCNJ, CCNL1, CDC42, ELF3, FIP1L1, IFNAR2, LTC4S, MSH2, MVK, NCOA2, PAK2, PRPF19, QKI, RAB21, SHROOM4, SUCO, TNS1

Column: pone.0211773.s006.xlsx-Table_S6b-Unnamed_188
Genes (19): ATP5MC1, BIRC3, CERS6, DHX8, DLG3, EEFSEC, GPAM, KCTD7, MGLL, PDIA4, PRKAA1, QSOX1, RAB13, RAB8B, RHOH, SBNO1, TBC1D2B, TSPAN17, ZNHIT2

Column: pone.0211773.s006.xlsx-Table_S6b-Unnamed_189
Genes (17): CCL8, CDH16, CLTB, COX17, ERO1A, GPRC5C, JUNB, NUP155, PLPP2, RAB21, SELL, TBC1D2B, TNF, TRPV2, VMP1, ZFP36L1, ZNF830

Column: pone.0211773.s006.xlsx-Table_S6b-Unnamed_190
Genes (15): DHX8, DNLZ, FGD2, FUBP1, FUT7, GPR65, NCOA2, NDEL1, PTGS2, RAB13, RAB18, RPS19, RYR1, SLC16A12, STK38L

Column: pone.0211773.s006.xlsx-Table_S6b-Unnamed_191
Genes (18): ATP6V1C1, BCL2A1, BLZF1, EIF4G3, FOSB, KIF5B, LTA, MED13, MT-CO1, MT-CO3, NIPAL4, OAS2, PAOX, PLEKHA2, PPP1R3C, TFB1M, TNFSF9, ZFP36

Column: pone.0211773.s006.xlsx-Table_S6b-Unnamed_192
Genes (17): CENPC, CERS6, CSPG4, H1-10, IRX1, LIN7C, MT-CO1, NDUFA10, P2RX6, PAPOLG, PGP, PIAS1, PLEKHB1, PPP1CC, RHPN2, WIPF1, ZFP36L1

Column: pone.0211773.s006.xlsx-Table_S6b-Unnamed_193
Genes (17): ACOX2, ADI1, ATP11C, BCL2A1, CARS2, GAPT, HOMER2, JUP, MT-ND4, NBN, NDUFS6, OAS2, PCBP1, PHF12, RAP1A, SSH2, TRAF3

Column: pone.0211773.s006.xlsx-Table_S6b-Unnamed_194
Genes (17): CDC42EP4, DAB2IP, EYA3, INHBA, LCK, MT-ND4, NMUR2, NUDC, POLR2K, PPIL4, PRKCD, PSMB10, RAB7B, SMARCB1, SYNJ1, TOP1, ZFP36L1

Column: pone.0211773.s006.xlsx-Table_S6b-Unnamed_195
Genes (17): ATP6V1C2, BTG3, CD48, CMPK2, GNAI3, ITPR1, LDHA, NT5C2, RAD21, RIT1, SAMSN1, SEMA4D, SF3B5, SMARCB1, STX11, TFAP2C, UBR1

Column: pone.0211773.s006.xlsx-Table_S6b-Unnamed_196
Genes (13): AAK1, ATP5F1D, BRWD3, CSNK1A1, GNAO1, HACD2, PMM1, POLR2L, PROX1, RICTOR, SNRPD2, TNFAIP3, UBR1

Column: pone.0211773.s006.xlsx-Table_S6b-Unnamed_197
Genes (15): AOX1, CCNL1, DHX9, DNAJC13, FCAR, GTF2A1, IFI6, NAPRT, PAPOLA, PC, PPP1R15A, PPP4R2, SCNN1A, ST14, TBC1D9

Column: pone.0211773.s006.xlsx-Table_S6b-Unnamed_198
Genes (14): AAK1, ACOD1, ASB11, DENND6B, ENDOG, MSH2, POLR2B, PPARD, PRKCB, RIOK3, SH2D7, TNFSF15, UBE2D3, ZKSCAN1

Column: pone.0211773.s006.xlsx-Table_S6b-Unnamed_199
Genes (15): AFF4, CCL8, DHX9, ETNK2, IFNAR2, PLEK, POLR2F, PRKCE, RAB5A, RASSF2, RNF144B, TSPYL4, UBE4A, ZFR, ZNF213

Column: pone.0211773.s006.xlsx-Table_S6b-Unnamed_200
Genes (14): DCTPP1, DNASE2, IRAK2, LTC4S, OXSR1, PCBP1, PKIG, RASGRP4, RBM22, S100B, SBNO1, SLC4A9, SNAPC1, TMEM33

Column: pone.0211773.s006.xlsx-Table_S6b-Unnamed_201
Genes (14): ACOT11, ARFGEF1, BNIPL, GFUS, IGFBP4, LAMB3, MED13, PJA2, PPP2R3C, RAB8B, RNF19A, SECISBP2L, SEMA7A, TUBB2A

Column: pone.0211773.s006.xlsx-Table_S6b-Unnamed_202
Genes (12): ADA, AP2S1, EPHB3, FGD2, ITM2C, MAP3K1, PAPOLG, PCF11, RHPN2, SENP2, TEF, TMEM161A

Column: pone.0211773.s006.xlsx-Table_S6b-Unnamed_203
Genes (14): ARFGEF1, CALCA, CARS2, ELF5, KRAS, MCOLN3, MEF2B, PFDN6, PTP4A1, RASSF4, SLC7A4, WNT11, ZFR, ZNHIT1

Column: pone.0211773.s006.xlsx-Table_S6b-Unnamed_204
Genes (15): ASCL2, ASXL1, CCL24, GRHL1, JUNB, MCM3, MT-ND3, PAN3, POLD2, PSMB10, PTGS2, SGK1, SHROOM3, SNRPD2, STX11

Column: pone.0211773.s006.xlsx-Table_S6b-Unnamed_205
Genes (15): ADA, BNIP3, CDC42EP4, DHRS11, FBLIM1, HIF1A, IFI6, LTA, NAPRT, PICALM, PIK3CG, RAC2, RBBP6, SIRT1, TSPAN2

Column: pone.0211773.s006.xlsx-Table_S6b-Unnamed_206
Genes (14): ARHGAP15, ATP6V1A, DEGS1, GPR183, HELZ, HOMER2, LIG1, MEF2B, SDC2, STAP2, TNFAIP3, TSEN54, WIPF2, ZFP36

Column: pone.0211773.s006.xlsx-Table_S6b-Unnamed_207
Genes (16): ALAD, CCL20, CDK17, GAMT, GPAM, NFIL3, PSMB10, QKI, RAB31, RAP1GAP2, RHOD, RNPC3, SEMA7A, SNRPD2, STK17B, TMOD4

Column: pone.0211773.s006.xlsx-Table_S6b-Unnamed_208
Genes (15): CENPC, CMPK2, EPB41L4A, ESR1, GPT, IL20RB, KREMEN1, LDHA, MED13, PLEKHF1, S100A16, SMARCD1, SNIP1, STX1B, TAOK3

Column: pone.0211773.s006.xlsx-Table_S6b-Unnamed_209
Genes (13): ARHGAP15, AUH, BNIP3, COMMD1, GNAO1, NDUFV1, PRKCZ, RPS6, SHROOM4, SLC36A4, STX1B, TBC1D9, TMEM33

Column: pone.0211773.s006.xlsx-Table_S6b-Unnamed_210
Genes (15): ACOD1, AP2S1, AXL, CDC73, EDN1, LLGL2, PAK4, PSMB10, PXK, RAB15, RTKN, SESN2, SPOPL, TRMT1L, UBE2D1

Column: pone.0211773.s006.xlsx-Table_S6b-Unnamed_211
Genes (13): CCL20, ELOVL5, FGD2, GCHFR, HACD2, NAB1, NDUFS7, R3HCC1L, RAPGEFL1, STRN3, STX11, TBCD, UBR2

Column: pone.0211773.s006.xlsx-Table_S6b-Unnamed_212
Genes (14): APEH, CDC42, GPX3, IRAK2, ITPR1, MCM3, NLGN3, OLFM4, PICALM, PIK3R6, PLEKHF1, RXFP4, TNKS, ZKSCAN1

Column: pone.0211773.s006.xlsx-Table_S6b-Unnamed_213
Genes (13): ATP2C2, CCNL1, COMMD1, CSNK1G3, FBXO9, GNAI3, GOSR1, N4BP1, PPARD, SSH2, STAT3, TRMT61A, UTP6

Column: pone.0211773.s006.xlsx-Table_S6b-Unnamed_214
Genes (14): DSTN, ITPR2, KCND1, LAMTOR2, MAPK4, POLR2L, PRPF8, PTPRCAP, QSOX1, RAB5C, RPS9, SLA, TBC1D8, TNFAIP3
